Paper: PMC5685771
Gene lists read by software from the paper's tables and supplementary files (Rummagene). Names were converted to human gene symbols, whatever the organism studied; row order is not kept.

Column: oncotarget-08-90521.pdf-2-Target; oncotarget-08-90521.nxml--Target
Caption: T cells have made great success in treatment of hematologic malignancies, such as allogeneic CD**1**  Examples of CAR-T cell clinical trialsCD133CD171HER2CEAFAPGD2MUC1IL13Rα2EGFREGFR vIIImesothelin
Genes (7): ERBB2, EGFR, MUC1, MSLN, FAP, PROM1, L1CAM
